Paper: PMC13503418
Gene lists read by software from the paper's tables and supplementary files (Rummagene). Names were converted to human gene symbols, whatever the organism studied; row order is not kept.

Column: v1.xml-Table_2-Gene_n
Genes (21): SETD2 MDM4 PDGFRA LRP1B TET2 FGFR3 PIK3R1 PIK3CA PTEN PTPN11 MDM2 STAG2 TP53 NF1 PIK3C2B EGFR ATRX KIT KDR BRAF RB1
